Gene lists read by software from the paper's tables and supplementary files (Rummagene). Names were converted to human gene symbols, whatever the organism studied; row order is not kept.

Genes (1894): A2M ABCA1 ABCA10 ABCA13 ABCA5 ABCA6 ABCA8 ABCA9 ABCC6 ABCC9 ABCD2 ABI3BP ABLIM1 ABLIM3 ABO ACACB ACADL ACER3 ACKR1 ACKR3 ACSL1 ACSM5 ACSS3 ACTB ACTG1 ACTN4 ACTR2 ACVR1 ACVR1C ACVRL1 ACYP2 ADAM12 ADAM15 ADAMTS12 ADAMTS18 ADAMTS2 ADAMTS3 ADAMTS9 ADAMTSL1 ADAR ADCY2 ADCY4 ADCY5 ADGRA3 ADGRF5 ADGRG1 ADGRG2 ADGRL2 ADGRL3 ADGRL4 ADGRV1 ADH1B ADK ADM ADRA1A AFAP1L1 AFDN AFF2 AFF3 AGBL1 AGBL4 AGFG1 AHCYL2 AHI1 AHNAK AIF1L AIG1 AKAP11 AKAP19 AKAP6 AKAP7 AKAP9 AKT3 ALCAM ALK ALOX5 AMOTL1 AMPH AMY2B ANGPT1 ANGPTL4 ANK2 ANK3 ANKDD1A ANKFN1 ANKRD28 ANKRD29 ANKRD30A ANKRD36 ANKRD36C ANKS1A ANKS1B ANO2 ANO3 ANO4 ANO5 ANOS1 ANP32B ANXA1 ANXA11 ANXA3 AOAH AOX1 AP1S2 AP2M1 APBB1IP APCDD1 APLNR APLP2 APOD APOL1 APOL3 APOLD1 APP AQP1 AR ARAP3 ARF1 ARGLU1 ARHGAP10 ARHGAP20 ARHGAP21 ARHGAP24 ARHGAP29 ARHGAP31 ARHGAP32 ARHGDIB ARHGEF12 ARHGEF15 ARHGEF17 ARHGEF26 ARHGEF28 ARHGEF6 ARHGEF7 ARID1B ARID5B ARL15 ARLN ARMH3 ARPC2 ASAP1 ASPH ASTN2 ATG10 ATG14 ATG7 ATL2 ATM ATMIN ATOH8 ATOSA ATP10A ATP11B ATP1A2 ATP2B4 ATP5F1E ATP5IF1 ATP5MC2 ATP5ME ATP5MJ ATP5MK ATP6V1H ATP8A2 ATP8B4 ATP9B ATR ATRNL1 ATRX ATXN1 AUTS2 AZI2 B2M B4GALT6 BACH1 BANK1 BASP1 BCAT1 BCKDHB BCL2 BCL6 BCL6B BICC1 BMP2K BMP6 BMPER BMPR1A BMPR1B BNC2 BNIP2 BOD1L1 BRK1 BST2 BTBD9 BTG1 BTG2 BTN3A2 BTNL9 C12orf42 C12orf57 C14orf39 C19orf12 C1GALT1 C1R C1S C1orf115 C1orf21 C1orf54 C2CD2 C6 C6orf141 C7 C8orf34 CA10 CA4 CAB39L CACNA1D CACNA2D1 CACNA2D3 CACNB2 CADM2 CADPS CALCOCO2 CALD1 CALM1 CALM2 CALN1 CAMK1D CAMKMT CANX CAPN2 CAPNS1 CARD18 CARD8 CARMIL1 CASK CASKIN2 CATSPERT CAV1 CAVIN1 CAVIN2 CBLB CBR4 CBX3 CC2D2A CCBE1 CCDC141 CCDC170 CCDC171 CCDC18 CCDC7 CCDC91 CCM2L CCN2 CCN5 CCND3 CCNI CD163L1 CD164 CD300LG CD320 CD34 CD36 CD46 CD59 CD74 CD93 CD96 CDC14B CDC37 CDC42BPA CDH11 CDH12 CDH13 CDH18 CDH2 CDH20 CDH5 CDH8 CDHR3 CDIPT CDK13 CDKAL1 CDKN1B CDKN1C CDO1 CDON CELF2 CENPB CENPC CENPP CEP126 CEP128 CEP57L1 CEP68 CEPT1 CERS6 CETP CFAP299 CFAP47 CFAP54 CFAP69 CFAP70 CFH CFL1 CHD9 CHIT1 CHL1 CHMP3 CHURC1 CIDEA CILP CLASP2 CLDN5 CLEC14A CLIC1 CLIC4 CLIC5 CLIP4 CLK4 CLMP CLSTN2 CLYBL CMIP CMTM8 CNBD1 CNBP CNKSR2 CNTN1 CNTN3 CNTN4 CNTN5 CNTN6 CNTNAP2 CNTNAP5 COA1 COBLL1 COL11A1 COL12A1 COL15A1 COL18A1 COL19A1 COL1A1 COL24A1 COL25A1 COL4A1 COL5A2 COL6A6 COL8A1 COLEC12 COMMD6 COP1 COQ8A COX14 COX4I2 COX5B COX6A1 COX6B1 COX6C COX7A2 COX7B COX7C CPD CPED1 CPLANE1 CPM CPNE4 CPQ CPT1A CRACD CRB1 CREBZF CRHBP CRIP2 CRLS1 CRPPA CRTAP CRY2 CRYBG1 CSAD CSDE1 CSF1R CSF2RA CSMD1 CSMD3 CSRP1 CTBP2 CTDSP1 CTIF CTNNA1 CTNNA2 CTNNA3 CTNNB1 CTNNBIP1 CTNND1 CTNND2 CTSH CTSK CTTNBP2 CTTNBP2NL CUBN CX3CL1 CYB5R3 CYBRD1 CYGB CYP2R1 CYP7B1 CYRIB CYTH3 CYYR1 DAAM1 DAB1 DACH1 DACH2 DAD1 DAZAP2 DCBLD1 DCC DCDC1 DCLK1 DCTN1 DCUN1D4 DDHD1 DDX24 DDX3X DECR1 DENND1A DENND5B DGKB DGKH DGKI DHDDS DHRSX DIAPH3 DIP2C DIPK1A DIPK2B DKK2 DLG1 DLG2 DLGAP2 DMD DMXL2 DNAH11 DNAH14 DNAH6 DNAH7 DNAJA1 DNER DOCK11 DOCK2 DOCK3 DOCK4 DOCK6 DOCK7 DOCK8 DOCK9 DOK6 DPH6 DPP10 DPP6 DPY19L2 DPYSL2 DPYSL3 DRAM2 DSCAM DSE DSG2 DST DSTN DYNC1I1 DYNC2H1 DYNC2LI1 DYNLL1 DYNLL2 DYSF EBF1 ECE1 ECHDC1 ECHDC2 ECM1 ECM2 ECSCR EDA EDIL3 EEA1 EEF1A1 EEF2 EFCAB13 EFCAB14 EFEMP1 EFNA1 EFNA5 EFNB1 EGFL7 EGFR EGLN3 EHBP1 EHD1 EHD2 EHD4 EI24 EID1 EIF1 EIF2AK2 EIF2B3 EIF2S2 EIF3D EIF3K EIF4B EIF4EBP2 EIF4G2 EIF5B ELK3 ELL2 ELMOD3 ELN ELOB EMCN EMILIN2 EMP2 ENAH ENG ENOSF1 ENOX2 ENPP1 ENPP2 EPAS1 EPB41 EPB41L3 EPB41L4A EPB41L4B EPHA5 EPHA6 EPHB1 EPHB4 EPM2A ERBB4 ERC2 ERG ERRFI1 ERV3-1 ESAM ESR1 ESR2 ESRRG ETS1 ETS2 EXOC4 EXOC6B EYA1 EYA4 EYS EZR F13A1 F3 F8 FABP4 FABP5 FAM107A FAM107B FAM114A1 FAM135B FAM13A FAM241A FAM43A FAT3 FAU FBLN2 FBLN5 FBN1 FBN2 FBXL13 FBXL17 FBXL7 FBXO31 FBXW7 FCGRT FCHSD2 FER FGD4 FGD5 FGF10 FGF14 FGGY FHIT FHOD3 FIGN FILIP1L FKBP1A FKBP5 FKBP9 FLI1 FLNB FLOT1 FLOT2 FLRT2 FLT1 FLT4 FMN1 FMN2 FMNL2 FMNL3 FMO2 FNBP1L FNDC3B FOXO1 FOXP1 FOXP2 FRAS1 FREM1 FRMD3 FRMD4A FRMD4B FRMD5 FRMPD4 FRY FRYL FSIP2 FST FSTL1 FSTL5 FUBP1 FXYD5 FXYD6 FYRD1 FZD4 GABARAPL1 GABARAPL2 GABRB1 GABRB2 GABRB3 GABRE GABRG3 GALNT13 GALNT15 GALNT17 GALNT18 GALNTL6 GARRE1 GAS7 GBE1 GBP1 GBP4 GCLC GFOD1 GHR GIMAP1 GIMAP4 GIMAP6 GIMAP7 GIMAP8 GIT1 GJA4 GJC1 GLCCI1 GLDN GLIPR2 GLYAT GMFG GNAI2 GNAQ GNAS GNAZ GNB1 GNG11 GNG2 GOLGA8B GPAM GPC3 GPC5 GPC6 GPIHBP1 GPM6A GPNMB GPR158 GPT2 GREB1L GRIA1 GRIA3 GRIA4 GRID1 GRID2 GRIK1 GRIK2 GRIN2A GRIN2B GRIP1 GRK3 GRK5 GRM1 GRM5 GRM7 GRM8 GSDMB GSDMD GSE1 GSN GUCY1A1 GUK1 GYG2 H2AZ1 H3-3B H4C3 HACD2 HCN1 HDAC7 HECW1 HECW2 HEG1 HELZ HERC4 HIBCH HID1 HIF3A HINT1 HIP1R HIPK2 HIPK3 HIVEP3 HK2 HLA-A HLA-B HLA-C HLA-DMA HLA-DPA1 HLA-DPB1 HLA-DRA HLA-DRB1 HLA-E HLA-F HLCS HMGB1 HMGB2 HMGN3 HNMT HNRNPA1 HNRNPK HNRNPU HNRNPUL1 HOOK2 HPGD HPSE2 HS6ST3 HSD17B11 HSD17B4 HSP90AA1 HSP90AB1 HSP90B1 HSPA12B HSPA8 HSPB1 HSPG2 HTRA3 HYAL2 HYCC2 ICA1 ID1 ID3 IDH1 IFI16 IFI27 IFI35 IFI44 IFI44L IFI6 IFIT3 IFITM1 IFITM2 IFITM3 IFRD1 IGFBP4 IGFBP5 IGFBP7 IGSF1 IGSF11 IL1RAPL1 IL1RAPL2 IMMP2L INSL6 INSR INTS10 INTU INVS IQCJ-SCHIP1 IQCM IQGAP2 IRAG1 IRS1 IRS2 ISG15 ISLR ITGA1 ITGA11 ITGA5 ITGA6 ITGA7 ITGB1BP1 ITGBL1 ITPKB ITPR2 ITPRIPL2 IVNS1ABP JAG1 JAK1 JAK2 JAM2 JCAD JUP KALRN KANK1 KANK2 KANK3 KANSL1L KANTR KARS1 KAT6A KAZN KCNB2 KCND2 KCNH5 KCNH7 KCNH8 KCNIP4 KCNJ8 KCNMA1 KCNN2 KCNQ5 KCNS3 KCNT2 KCTD10 KCTD12 KCTD8 KDM2A KDM4C KDR KHDRBS2 KIAA0040 KIAA0825 KIAA1217 KIAA1328 KIAA1671 KIAA1958 KIF1C KIF21A KIF26B KIF5B KIT KLB KLF2 KLF6 KLHDC1 KLHL1 KLHL13 KLHL29 KLHL31 KLHL5 KMT2E KPNB1 KTN1 L3HYPDH LAMA2 LAMA3 LAMA4 LAMB1 LAMP1 LAP3 LBR LDB2 LDLRAD3 LDLRAD4 LEPROT LFNG LGALS3 LGI4 LGMN LGR4 LHFPL3 LHFPL6 LIFR LIMA1 LIMCH1 LIMS2 LINGO2 LITAF LIX1L LMCD1 LMO3 LNPEP LNX1 LONRF1 LPAR1 LPAR6 LPIN1 LRBA LRCH1 LRP1 LRP10 LRP1B LRRC32 LRRC4C LRRC7 LRRC8C LRRFIP1 LRRIQ3 LRRTM4 LSAMP LTBP2 LUC7L3 LUM LUZP1 LUZP2 LVRN LY6E LYPLAL1 LYST MACROD2 MAFB MAGI1 MAGI2 MALRD1 MAML2 MAN1A1 MANBA MAOB MAP1LC3B MAP3K11 MAP3K6 MAP4K4 MAP7 MAPK10 MAPK3 MARCKS MAST4 MBD5 MBP MCCC1 MCCC2 MCF2L MCOLN3 MCTP1 MDFIC MDGA2 ME1 MECOM MEF2C MEI4 MEIS1 MEIS2 MEOX1 MEOX2 MEST METTL15 MFAP4 MFAP5 MFN2 MGAT4C MGLL MGST1 MGST2 MGST3 MID1 MINDY3 MITF MKNK1 MKNK2 MLEC MLLT10 MLLT6 MLXIPL MMD MMP2 MMRN2 MOB3B MON2 MPDZ MPP7 MPPED2 MPRIP MRAS MRC1 MRC2 MREG MRFAP1 MRPL51 MRTFB MS4A6A MS4A7 MSH3 MSN MSR1 MT1E MT2A MTERF1 MTHFD1 MTSS1 MTUS1 MTUS2 MX1 MYCT1 MYH9 MYL12A MYL12B MYL6 MYL9 MYLIP MYLK MYO10 MYO16 MYO1B MYO1C MYO1E MYO3A MYO3B MYO5A MYO5B MYO5C MYOC MYOM1 MYT1L N4BP2L2 NAA38 NAALAD2 NAALADL2 NABP1 NACA NALCN NAV1 NAV2 NAV3 NBAS NBL1 NBPF12 NBPF19 NCAM2 NCKAP5 NCOA1 NCOA2 NDRG2 NDST4 NDUFA1 NDUFAF6 NDUFB10 NDUFS5 NECTIN2 NEDD4L NEDD8 NEDD9 NEGR1 NEK10 NEK11 NEK7 NELFE NELL1 NELL2 NES NEURL1B NFE2L1 NFKBIA NHERF2 NHLRC3 NHS NKAIN2 NKAIN3 NLGN1 NLK NLRC5 NLRP1 NMNAT2 NMT2 NNMT NNT NOL4 NOP53 NOSTRIN NOTCH2 NOTCH3 NOTCH4 NOVA1 NOVA2 NPAS3 NPDC1 NPR1 NPY1R NR1H3 NR2C1 NR2F2 NRCAM NRDC NRG1 NRG3 NRIP1 NRN1 NRP1 NRXN1 NRXN3 NSA2 NSMCE2 NSUN6 NTM NTNG1 NTRK2 NTRK3 NUAK1 NUBPL NUCB1 NUCKS1 NUCLEOLIN NWD2 NXPH1 NYAP2 OCA2 OGA OGT OLFML2A OPCML OPHN1 OR51E1 ORAI2 ORMDL1 OSBPL6 OTUD7B OXR1 PA2G4 PABPC1 PACRG PAK3 PAK5 PALM2AKAP2 PALMD PAPSS2 PARD3 PARD3B PARM1 PARN PARP14 PARP9 PATJ PBRM1 PBX1 PBX3 PBXIP1 PC PCCA PCDH1 PCDH11X PCDH12 PCDH15 PCDH18 PCDH7 PCDH9 PCED1B PCLO PCOLCE2 PCSK5 PDE2A PDE3A PDE3B PDGFB PDGFC PDGFD PDGFRA PDGFRL PDHX PDLIM1 PDSS2 PDXK PDZD2 PDZRN3 PDZRN4 PEA15 PEAR1 PECAM1 PECR PER3 PFDN5 PFKFB1 PFKFB3 PGRMC2 PHLDB1 PHLDB2 PHTF2 PID1 PIGN PIK3C2G PIK3R3 PITPNC1 PKD1L1 PKD1L2 PKHD1 PKIG PKP4 PLA2G4A PLA2R1 PLAAT5 PLAGL1 PLCB1 PLCB4 PLCH1 PLD1 PLD3 PLD5 PLEC PLEKHG1 PLEKHH2 PLEKHM3 PLIN1 PLOD2 PLPPR1 PLS3 PLSCR1 PLSCR4 PLVAP PLXNA4 PLXND1 PML PMP22 PNISR PNRC1 PNRC2 PODN PODXL POFUT4 POLA1 POLE4 POLI POLR2J POMP PON2 POSTN POU6F2 PPFIA2 PPFIBP1 PPIA PPM1F PPM1L PPP1R12B PPP1R13B PPP1R16B PPP1R9A PPP2R1B PPP2R2B PPP2R3A PRAG1 PRDX5 PRELID2 PRELP PREX2 PRICKLE2 PRIM2 PRKACB PRKAG2 PRKAR1A PRKAR2A PRKCB PRKCH PRKCQ PRKD1 PRKD2 PRKN PRR5 PRRC2C PRSS23 PRXL2A PSMA1 PSMB3 PSMB8 PSMB9 PSMC3 PSMC5 PSMD2 PSME1 PTBP1 PTGER3 PTGES3 PTGFR PTGIS PTH2R PTK2 PTMA PTMS PTP4A2 PTPN12 PTPN13 PTPN14 PTPN18 PTPN2 PTPN3 PTPRB PTPRC PTPRD PTPRG PTPRJ PTPRM PTPRQ PTPRS PTPRT PTTG1IP PURA PXDNL PXN PYGL QPCT QTMAN RAB11A RAB13 RAB14 RAB27B RAB6A RAC1 RACK1 RAD21 RALGAPA1 RALGAPA2 RALYL RAMP2 RAMP3 RAN RAPGEF1 RAPGEF2 RAPGEF3 RAPGEF4 RAPGEF5 RARB RARS2 RASA3 RASAL2 RASGEF1B RASGRF2 RASIP1 RASSF4 RBFOX1 RBM25 RBM26 RBM3 RBM47 RBM6 RBM8A RBMS2 RBP7 RBPJ RBX1 RCN1 RCOR3 RDH5 RDX RELN RETSAT RFLNB RGCC RGL2 RGS17 RGS22 RGS5 RGS6 RGS7 RHOA RHOB RHOC RHOT1 RIC1 RIMKLB RIMS1 RIMS2 RIT2 RNASE1 RNF130 RNF146 RNF149 RNF150 RNF220 RNGTT RNLS RNPC3 RO60 ROBO1 ROBO2 ROBO4 ROR1 ROR2 RORA RORB RP1 RPL10 RPL10A RPL11 RPL12 RPL13 RPL13A RPL14 RPL15 RPL19 RPL21 RPL22 RPL23 RPL23A RPL24 RPL26 RPL27 RPL27A RPL28 RPL29 RPL3 RPL31 RPL32 RPL34 RPL35 RPL35A RPL36 RPL36AL RPL37 RPL37A RPL38 RPL39 RPL4 RPL41 RPL5 RPL6 RPL7 RPL7A RPL8 RPL9 RPLP1 RPLP2 RPS11 RPS12 RPS13 RPS14 RPS15 RPS15A RPS16 RPS18 RPS19 RPS2 RPS20 RPS21 RPS23 RPS24 RPS25 RPS26 RPS27 RPS27A RPS28 RPS29 RPS3 RPS3A RPS4X RPS5 RPS6 RPS6KA2 RPS6KA5 RPS7 RPS8 RPS9 RPSA RRAGA RRAS RRAS2 RSF1 RSRC1 RTN1 RUNX1 RXFP1 RYR2 RYR3 S100A16 S1PR1 SAMD4A SAMSN1 SAP18 SARAF SASH1 SAT1 SATB2 SCAI SCARA5 SCARB1 SCFD1 SCFD2 SCMH1 SCN4A SCN4B SDC2 SDC3 SDCCAG8 SDK1 SEC14L1 SEC62 SELENON SELENOW SEMA3A SEMA3C SEMA3D SEMA3G SEMA6A SERBP1 SERF2 SERINC1 SERINC3 SESTD1 SET SETBP1 SF3B1 SGCD SGCE SGCG SGCZ SGK1 SGK3 SH2D3C SH3BGRL2 SH3D19 SH3KBP1 SH3PXD2A SHANK3 SHE SHISA5 SHOC1 SHPRH SHROOM3 SHROOM4 SHTN1 SIK2 SKP1 SLC12A2 SLC14A2 SLC16A7 SLC19A2 SLC19A3 SLC1A3 SLC22A3 SLC24A2 SLC24A3 SLC25A16 SLC25A21 SLC25A27 SLC25A36 SLC30A6 SLC35A4 SLC35F4 SLC38A2 SLC38A6 SLC39A11 SLC44A2 SLC44A5 SLC4A10 SLC4A4 SLC5A3 SLC5A6 SLC7A6 SLC9A9 SLCO3A1 SLFN5 SLIT2 SLIT3 SLX4IP SMIM36 SMOC2 SMTN SMYD3 SNRK SNRPD2 SNTG1 SNTG2 SNU13 SNX29 SOCS2 SOD1 SORBS1 SORBS2 SORBS3 SORCS1 SORCS3 SOS1 SOX18 SOX4 SOX5 SOX6 SOX7 SPAAR SPAG16 SPAG17 SPARC SPARCL1 SPIRE1 SPOCK1 SPOCK3 SPON1 SPON2 SPTAN1 SPTBN1 SPTLC2 SREBF1 SRGAP1 SRGN SRP14 SRP9 SRPX2 SRSF11 SRSF3 SSH2 ST13 ST18 ST3GAL6 ST6GAL1 ST6GALNAC3 ST8SIA1 STARD13 STARD8 STAT3 STEAP4 STK3 STK32B STK38L STMN1 STOM STPG2 STRAP STT3B STXBP5 STXBP5L SUCLA2 SUGCT SULF2 SUMF1 SUMO2 SUPT3H SUSD1 SVEP1 SVIP SWAP70 SYCP1 SYF2 SYK SYN2 SYNE1 SYNE2 SYNJ2BP SYNPO SYPL1 SYT1 SYT16 SYTL3 TACC1 TAF4B TAFA1 TAFA2 TAGLN2 TAMALIN TANC1 TANK TAOK2 TAPBP TASP1 TBC1D19 TBC1D23 TBC1D2B TBC1D32 TBC1D4 TBC1D5 TBCK TBL1Y TBXAS1 TCEAL8 TCEAL9 TCF15 TCF4 TCF7L2 TCN2 TEAD1 TEK TENM1 TENM2 TENM3 TENM4 TENT2 TENT5A TEX11 TEX9 TFDP2 TFEC TGFB1I1 TGFBR2 TGFBR3 TGM2 TGOLN2 THADA THBS2 THBS4 THRB THSD7B TIAM1 TIAM2 TIE1 TIMP3 TIMP4 TINAGL1 TJP1 TLN1 TLN2 TLR4 TM4SF1 TM4SF18 TMA7 TMBIM6 TMEM108 TMEM109 TMEM117 TMEM120B TMEM132C TMEM132D TMEM135 TMEM144 TMEM164 TMEM165 TMEM170B TMEM178B TMEM204 TMEM219 TMEM232 TMEM245 TMEM258 TMEM47 TMEM87A TMOD3 TMSB10 TMSB4X TMTC1 TNFAIP1 TNFAIP8 TNFRSF1B TNFSF10 TNFSF13B TNIK TNRC6A TNS2 TNXB TOMM20 TOMM7 TOX TP63 TPI1 TPK1 TPM1 TPM3 TPM4 TPR TPRG1 TPRG1L TPT1 TRAK2 TRDN TRHDE TRIB2 TRIM44 TRIM56 TRIO TRIOBP TRIR TRMT11 TRPC5 TRPM3 TRPS1 TSC22D1 TSGA10 TSHZ2 TSPAN13 TSPAN14 TSPAN15 TSPAN18 TSPAN4 TSPAN6 TSPAN7 TSPAN8 TSPAN9 TTC14 TTC17 TTC39C TTC6 TTC7A TTN TUBA1A TUBB TWIST1 TWIST2 TXNIP TYW1 UACA UAP1 UBA52 UBC UBE2E2 UBE2I UBE2L6 UBR2 UBR3 UBR5 UBXN1 UGGT2 UGP2 ULK4 UNC13C UNC5C UNC5D UNC79 UPP2 UQCR11 UQCRB UQCRQ USH2A USHBP1 USP3 USP32 USP33 USP53 USP9Y UST UTRN VAMP2 VAMP3 VAMP5 VASP VAT1 VCAN VEGFA VIM VIPR1 VIT VKORC1 VPS13A VPS13B VPS54 VPS8 VSIR VWA8 VWF WARS1 WASF2 WASF3 WDFY2 WDPCP WDR1 WDR19 WDR20 WDR41 WDR70 WNK1 WWOX XIRP2 XKR4 XKR6 XPO4 XYLT1 YAP1 YPEL3 YWHAB YWHAE YWHAH YWHAQ YY1 ZBTB20 ZBTB46 ZCCHC7 ZDHHC21 ZEB1 ZEB2 ZFHX3 ZFHX4 ZFP36L1 ZFP36L2 ZFPM2 ZHX2 ZMAT1 ZMAT2 ZMAT4 ZMYM2 ZNF117 ZNF121 ZNF275 ZNF280D ZNF366 ZNF438 ZNF521 ZNF609 ZNF638 ZNF655 ZNF717 ZNF804A ZNF804B ZNF827 ZNF91 ZNFX1 ZPLD1 ZRANB2 ZRANB3
Column: ACEL-23-e14287-s001.xlsx-Sup_Table_2-Unnamed_28

Genes (1592): AAK1 ABCA10 ABCA5 ABCA6 ABCC1 ABCC4 ABCC5 ABCC9 ABHD12 ABHD18 ABHD2 ABI1 ABLIM1 ACACB ACAP2 ACER3 ACKR3 ACO1 ACOX1 ACP3 ACP5 ACSL1 ACSS2 ACTN4 ACTR2 ACTR3 ACVR1C ADA2 ADAM10 ADAM9 ADAMTS2 ADAMTS5 ADAP2 ADCY5 ADCY6 ADGRE2 ADGRE5 ADGRG6 ADGRL3 ADGRV1 ADH1B ADIPOQ ADM AEBP1 AFF1 AFF3 AFTPH AGBL1 AGBL4 AGO1 AGO4 AGPAT2 AGPAT4 AGPAT5 AGPS AGTPBP1 AHCYL2 AHNAK AIF1 AIFM2 AKAP10 AKAP12 AKAP13 AKAP6 AKR1C1 AKR1C2 AKT3 ALCAM ALDH1A2 ALDH2 ALDH3A2 ALDH3B1 ALOX5 ALPK1 AMOTL2 AMPD3 ANGPTL2 ANGPTL4 ANK3 ANKDD1A ANKFN1 ANKRD13D ANKRD44 ANKS1A ANKS1B ANO5 ANXA6 AOAH AOC3 AP1B1 AP1S2 AP2A2 AP3B1 APBA1 APBB2 APC APCDD1 APLNR APLP2 APOC1 APOD APOL6 APPL1 AQP1 AQP7 AR ARAP2 ARHGAP15 ARHGAP17 ARHGAP18 ARHGAP22 ARHGAP24 ARHGAP25 ARHGAP26 ARHGAP30 ARHGAP4 ARHGAP5 ARHGAP6 ARHGAP9 ARID4A ARL15 ARL8B ARPC2 ARPC3 ARPC5 ARRB2 ARSB ASAP1 ASPH ASS1 ASTN2 ATF3 ATF6 ATG16L2 ATG4C ATG7 ATM ATP10D ATP11A ATP1A2 ATP1B1 ATP1B3 ATP2B1 ATP6AP1 ATP6AP2 ATP6V0A1 ATP6V0B ATP6V1A ATP6V1F ATP8A1 ATP8A2 ATP8B4 ATP9B ATRN ATRNL1 ATXN1 ATXN7L1 BACH1 BASP1 BAZ1A BCAT1 BCL2 BCL6 BEX3 BIN2 BLNK BMP2K BMPR1B BNIP3 BOK BRCA2 BROX BRWD3 BST2 BTBD9 BTK BTNL9 C12orf42 C19orf12 C1QA C1QB C1QC C1R C1S C1orf115 C1orf162 C2CD2 C2CD3 C2CD5 C3 C3AR1 C5AR1 C9 C9orf72 CA10 CAB39 CACNA2D3 CACUL1 CADPS CALB2 CALCR CALD1 CALM3 CALN1 CAMK1D CAMKMT CAPG CAPZA1 CAPZA2 CAPZB CARD8 CAV1 CAV2 CAVIN1 CAVIN2 CBL CCDC141 CCDC200 CCDC80 CCDC88A CCDC91 CCL18 CCM2 CCN5 CCR1 CCSAP CCSER1 CD109 CD14 CD151 CD163 CD163L1 CD200R1 CD209 CD248 CD28 CD300LG CD33 CD34 CD36 CD4 CD44 CD47 CD52 CD53 CD74 CD81 CD83 CD84 CD86 CDC42SE2 CDCP1 CDH12 CDH18 CDH8 CDK19 CDK6 CDKAL1 CDKN1C CELF1 CENPP CEP128 CEP170 CERS6 CFAP61 CFD CHD1L CHI3L1 CHIT1 CHRM3 CHST11 CHST15 CIDEA CIDEC CIITA CKB CLASP2 CLCN5 CLDN5 CLEC2D CLMP CLTC CLU CMKLR1 CMTM3 CMTM6 CMTM7 CNBD1 CNIH3 CNN3 CNOT10 CNOT12 CNTFR CNTLN CNTN4 CNTN5 CNTN6 CNTNAP2 CNTNAP5 CNTRL COBLL1 COG5 COL15A1 COL1A1 COL1A2 COL3A1 COL4A1 COL4A2 COL5A1 COL5A2 COL5A3 COL6A1 COL6A2 COL6A3 COLEC12 COLGALT1 COMMD10 COPG2 COQ8A COTL1 COX14 COX7A1 CPEB4 CPNE4 CPNE8 CPQ CPT1A CPVL CR1 CREB1 CREBL2 CREM CRIM1 CRLS1 CRY2 CRYAB CSAD CSF1R CSF2RA CSF3R CSGALNACT1 CSGALNACT2 CSMD3 CSPG4 CSRP1 CSTB CTBP2 CTIF CTNNA2 CTNNA3 CTNNBL1 CTNND2 CTSA CTSB CTSC CTSD CTSH CTSL CTSS CTSZ CTTN CTTNBP2 CUL2 CXCL12 CXCL14 CXCL16 CYB5A CYB5R3 CYB5R4 CYBA CYBB CYFIP1 CYP27A1 CYRIA CYRIB CYTH1 CYTH4 DAAM1 DAB1 DAB2 DACH2 DAPK1 DAPK2 DAPP1 DCC DCDC1 DCN DCP2 DDHD1 DDR2 DDX10 DDX60L DEF6 DELE1 DENND1A DENND1B DENND4A DENND4B DENND4C DEPP1 DEPTOR DGAT1 DGAT2 DGKB DGKH DGLUCY DHRS3 DHRS9 DHRSX DHX15 DIAPH3 DICER1 DIP2A DIP2B DISC1 DLC1 DLGAP1 DMD DMXL2 DNAAF9 DNAH12 DNM1 DOCK10 DOCK2 DOCK3 DOCK4 DOCK5 DOCK6 DOCK8 DOK3 DOP1B DPP10 DPP6 DPYD DSC2 DSCAML1 DTNA DTNB DUSP1 DUSP6 DYRK1A E2F3 EBF1 EBF3 ECE1 ECHDC2 ECHDC3 ECHS1 ECM2 EDA EEF1A1 EEF2 EEF2K EEIG2 EEPD1 EFEMP1 EFHD2 EFR3A EGFR EGR2 EHBP1 EHD2 EIF1 EIF4EBP2 EIF4G3 ELF1 ELF2 ELMO1 ELMOD3 ELN EMB EMILIN2 EMP1 EMSY ENPP2 ENTPD1 EPAS1 EPB41L3 EPC2 EPHA6 EPHX1 EPS15 EPSTI1 ERC2 ERO1B ESAM ESYT1 ETNK1 ETV5 ETV6 EVI2B EVI5 EVL EYA2 EYA3 EYS F13A1 F3 FABP4 FADS3 FAM111A FAM117B FAM135A FAM13B FAM20A FAR1 FAR2 FARP1 FARS2 FASN FAT3 FBLN1 FBLN2 FBN1 FBP1 FBXL7 FBXO11 FBXO42 FBXW11 FCER1G FCGBP FCGR2A FCGR2B FCGR2C FCGR3A FCGRT FCHO2 FCHSD2 FDX1 FER FERMT2 FERMT3 FGD2 FGD3 FGD6 FGF12 FGF13 FGFR1 FGGY FGR FHIT FHL1 FIG4 FIGN FKBP15 FKBP5 FLI1 FLT3 FMN1 FMN2 FMO2 FMOD FNBP1 FNIP2 FOLR2 FOS FOXO1 FOXO3 FPR3 FRMD4B FRMPD4 FRYL FST FSTL1 FSTL5 FTH1 FUCA1 FUS FXYD5 FYB1 FYRD1 FZD4 G0S2 GAA GAB2 GAB3 GABRB1 GABRB2 GABRE GABRG3 GALM GALNT15 GALNT7 GALNTL6 GARNL3 GAS2L3 GAS7 GCNT1 GCNT2 GDPD1 GFRA2 GGA1 GGTA1 GHR GLIPR1 GLIPR2 GLIS3 GLYAT GM2A GMDS GMIP GNAQ GNG11 GOLGA8B GOLIM4 GPAM GPATCH2L GPC4 GPC5 GPCPD1 GPD1 GPIHBP1 GPM6A GPNMB GPR137B GPR155 GPR158 GPRIN3 GPT2 GPX3 GPX4 GRAMD1B GRB2 GRID2 GRIK1 GRIP1 GRM5 GRM7 GRM8 GRN GSAP GSDMB GSE1 GSN GSTO1 GTF2F2 GUSB GYG2 HACD2 HACD4 HAVCR2 HBA2 HCK HCLS1 HCN1 HCST HDAC9 HDGFL3 HEBP2 HECTD2 HEXB HGF HIF1A HILPDA HK2 HK3 HLA-A HLA-B HLA-DMA HLA-DMB HLA-DPA1 HLA-DPB1 HLA-DQA1 HLA-DQB1 HLA-DRA HLA-DRB1 HLA-DRB5 HM13 HMOX1 HNMT HOOK2 HOXB3 HPCAL1 HRH1 HS3ST2 HS6ST3 HSPA12A HSPB1 HSPB6 HSPB7 HSPBAP1 HSPG2 HSPH1 ID1 ID2 IFFO1 IFI16 IFI27 IFI44 IFITM3 IGF1R IGF2R IGFBP3 IGFBP4 IGFBP5 IGFBP6 IGFBP7 IGSF1 IGSF6 IKBKB IKZF1 IL10RA IL12RB2 IL13RA1 IL15 IL17RA IL1RAPL1 IL1RAPL2 IL1RN IL4R IL6R INPP4B INPP5D INSR IPMK IPO7 IQGAP1 IQGAP2 IRAG2 IRAK1 IRF8 IRS2 ISLR ITGA1 ITGA3 ITGA4 ITGA7 ITGAM ITGAX ITGB1 ITGB1BP1 ITGB2 ITIH5 ITM2A ITPR2 ITSN2 IVNS1ABP JAK2 JAKMIP2 JAML JARID2 JAZF1 KANK1 KCNAB2 KCNB2 KCNH5 KCNH7 KCNH8 KCNIP2 KCNIP4 KCNJ5 KCNK13 KCNK6 KCNMA1 KCNN2 KCNQ1 KCNQ5 KCTD16 KDM2B KDM4C KDM7A KHDRBS2 KIAA0930 KIAA1328 KIF1B KIF2A KIRREL1 KLB KLHL1 KLHL13 KLHL21 KLHL8 KMO KMT2C KNTC1 KYNU L3MBTL4 LAMA4 LAMB2 LAMC1 LAMP1 LAPTM5 LARGE1 LCOR LCORL LCP1 LCP2 LDHA LDLRAD4 LGALS1 LGALS12 LGALS3BP LGALS9 LGMN LHFPL2 LHFPL3 LIFR LILRA6 LILRB2 LILRB4 LILRB5 LIMA1 LIMCH1 LIMD1 LIMS2 LINGO2 LIPA LMCD1 LMO3 LOXL2 LPAR6 LPCAT2 LPL LPXN LRBA LRCH1 LRMDA LRRC4C LRRC7 LRRFIP1 LRRK1 LRRTM4 LSAMP LSP1 LUM LUZP2 LY86 LY96 LYN LYST LYVE1 MACO1 MACROH2A1 MAF MAFB MAGI1 MAMDC2 MAML2 MAML3 MAN1A1 MAN2B1 MANBA MAOA MAP1B MAP3K1 MAP3K14 MAP3K20 MAP3K5 MAP7 MAPK1 MAPKAP1 MARCHF1 MARCKS MARCO MAST4 MBP MCAM MCTP1 MCUB MDGA2 ME1 ME2 MEF2A MEF2C MERTK MEST MFAP4 MFGE8 MFHAS1 MFSD1 MGAT1 MGAT4A MGAT4C MGAT5 MGP MGST1 MICAL2 MILR1 MIOS MIS18BP1 MITF MKNK1 MLXIPL MMD MMP2 MMP9 MMRN2 MNDA MOB1B MOSPD1 MPEG1 MPP1 MPPED2 MRC1 MRTFA MS4A14 MS4A4A MS4A6A MS4A7 MSL3 MSR1 MT1X MTM1 MTSS1 MTUS2 MVB12B MXRA7 MXRA8 MYL6 MYL9 MYO1C MYO1D MYO1E MYO1F MYO3B MYO5A MYO9B MYOC NAA25 NABP1 NAGA NAGK NAV1 NAV2 NAV3 NBEA NBN NCEH1 NCF2 NCF4 NCKAP1 NCKAP1L NCKAP5 NCOA1 NCOA2 NCOA3 NDRG1 NEGR1 NEK11 NEK3 NELL1 NES NFAM1 NFATC2 NFATC3 NFE2L2 NFIA NFIB NFIC NFIX NFKB1 NGLY1 NHERF2 NHSL1 NID1 NIN NINJ1 NLK NLN NLRC4 NMT2 NNMT NOL4 NOTCH3 NOTCH4 NOVA1 NPAS3 NPC2 NPL NPR1 NPY1R NR2C2 NR6A1 NRG1 NRG3 NRP1 NRP2 NRXN1 NRXN3 NSF NT5C2 NTRK2 NUMB NUP214 NUPR1 OAS1 OGA OLA1 OPCML OPTN OSBPL11 OSBPL3 OTUD7B OTULINL OXA1L P2RX4 P2RX7 P2RY14 P4HA1 PAG1 PAK1 PAK2 PALM PALMD PAN3 PARP14 PARP15 PARP8 PARVA PARVG PBX1 PBX3 PC PCDH11X PCDH15 PCDH9 PCK1 PCOLCE2 PCYOX1 PDE3B PDE4B PDE4D PDE7A PDE7B PDGFC PDGFRA PDGFRB PDK3 PDS5B PDSS2 PDZD2 PDZRN3 PEAK1 PEAR1 PELI1 PELI2 PEMT PEX11A PFKFB1 PFKFB3 PGM1 PHACTR1 PHF20 PHF21A PHIP PHKB PHLDA3 PHLDB1 PHLDB2 PHTF2 PIAS1 PID1 PIGX PIK3AP1 PIK3CD PIK3CG PIK3R5 PILRA PIP4K2A PIP5K1B PITPNB PKD1L2 PKHD1 PKIB PKM PLA2G15 PLA2G7 PLAAT3 PLAC9 PLAUR PLBD1 PLCB2 PLCH1 PLCL1 PLCL2 PLD3 PLEK PLEKHA1 PLEKHA2 PLEKHB2 PLEKHM2 PLEKHO1 PLIN1 PLIN2 PLIN4 PLIN5 PLOD2 PLPP1 PLS3 PLSCR4 PLTP PLXDC2 PLXNA4 PLXND1 PMEPA1 PNPLA2 POLR2E POLR2L POU2F1 POU2F2 PPARG PPIP5K2 PPM1E PPM1H PPP1R12B PPP1R14A PPP1R21 PPP2R1B PPP2R2B PPP2R5A PPP3CA PPP3CC PPT1 PRDX2 PRDX6 PRELP PREX1 PRKAR2B PRKCB PRMT2 PRRX1 PRSS23 PRXL2A PSAP PSD3 PSME4 PTAFR PTBP3 PTDSS1 PTGER3 PTH2R PTK2B PTPN18 PTPN2 PTPN6 PTPRC PTPRD PTPRE PTPRF PTPRG PTPRJ PTPRO PTPRS PTPRT PXDN PYGL RAB10 RAB31 RAB7B RAB8B RABGAP1L RAD51B RAF1 RALYL RAMP2 RAP1A RAP1GDS1 RAP2B RAPGEF1 RAPGEF3 RAPH1 RARRES1 RARRES2 RASD1 RASGEF1B RASIP1 RASSF2 RASSF3 RASSF4 RBFOX1 RBM47 RBMS3 RBP4 RBP7 RBPJ RBPMS RCBTB2 RCSD1 RDH5 REL RELN REPS1 REPS2 RERE RESF1 RETSAT RFX7 RGL1 RGL2 RGS10 RGS7 RHBDD1 RHOB RHOBTB3 RIMS1 RIMS2 RIN3 RNASE1 RNASE6 RNASEH2B RNASET2 RNF111 RNF130 RNF135 RNF144B RNF149 RNF150 RNF213 RNF24 ROCK1 RORA RPH3AL RPL13 RPL13A RPL18 RPL3 RPL8 RPLP2 RPS15 RPS20 RPS6 RPS6KA1 RPS6KA3 RPS6KA5 RPS6KC1 RSRC1 RTN1 RTN4 RUBCN RUBCNL RUNX1 RUNX1T1 RYR1 RYR2 S100A13 S100A9 SAA1 SAA2 SAMHD1 SAMSN1 SASH1 SAT1 SCAMP2 SCARB2 SCD SCLT1 SCN9A SCRN2 SDCBP SEL1L3 SELENBP1 SELENOP SELPLG SEMA3G SENP7 SERINC5 SERPINF1 SERPING1 SERPINH1 SETDB2 SETX SFMBT2 SGK1 SGK3 SGMS1 SH2B3 SH3BGRL SH3BGRL3 SH3BP2 SH3D19 SHANK3 SHTN1 SIGLEC1 SIK2 SIPA1L1 SIPA1L3 SIRPA SIRPB2 SIX1 SKI SLA SLC11A2 SLC12A6 SLC15A3 SLC16A10 SLC16A3 SLC16A7 SLC18B1 SLC19A3 SLC1A3 SLC1A4 SLC20A1 SLC22A15 SLC23A2 SLC25A13 SLC25A21 SLC26A11 SLC29A1 SLC29A3 SLC2A9 SLC36A1 SLC36A4 SLC37A2 SLC38A6 SLC38A9 SLC39A10 SLC39A11 SLC40A1 SLC43A2 SLC44A2 SLC44A5 SLC49A4 SLC4A10 SLC4A7 SLC4A8 SLC5A6 SLC7A6 SLC7A7 SLC8A1 SLC9A7 SLC9A9 SLCO2B1 SLCO3A1 SLF1 SLIT3 SMAP2 SMCO4 SMG7 SMS SMYD3 SNCA SNCG SNTB1 SNTG1 SNX10 SNX13 SNX2 SNX24 SNX29 SNX6 SOAT1 SORBS1 SORCS1 SORCS3 SOX5 SP110 SPARC SPARCL1 SPATA7 SPI1 SPIDR SPIRE1 SPOCK3 SPON2 SPOPL SPP1 SPRED1 SPRY1 SPTBN1 SPTLC2 SRBD1 SREBF1 SRGAP1 SRGAP2 SRGAP2B SRGAP2C SRGAP3 SRGN SRPX SRSF7 ST18 ST3GAL5 ST3GAL6 ST6GAL1 ST8SIA4 STAB1 STAG1 STARD13 STEAP1 STEAP4 STIM1 STK10 STK17B STK38 STK4 STMN1 STOM STON2 STPG2 STRN STX2 STX7 STXBP5 STXBP5L SUCLG2 SUFU SUGCT SUMF1 SUN1 SUSD1 SUSD6 SVEP1 SYK SYNE3 SYNPO SYNPR SYT1 TAB2 TACC1 TAF3 TAFA1 TAFA2 TANGO6 TAOK3 TASL TBC1D1 TBC1D12 TBC1D14 TBC1D22A TBC1D5 TBC1D8 TBC1D9 TBXAS1 TCF12 TCF7L1 TCF7L2 TCIRG1 TDP1 TDP2 TDRD6 TEAD1 TEC TECR TENM2 TENT2 TENT5A TESK2 TET2 TET3 TEX11 TEX2 TFEC TFRC TGFBI TGFBR3 THADA THBS2 THEMIS2 THRSP THSD4 THY1 TIAM1 TIMP3 TIMP4 TKT TLE4 TLK1 TLN2 TLR1 TLR2 TLR4 TM7SF2 TMC6 TMCC1 TMEM117 TMEM120B TMEM131 TMEM132C TMEM132D TMEM51 TMEM65 TMEM71 TNFAIP2 TNFRSF11A TNFRSF14 TNFRSF1B TNFSF13B TNRC6A TNS1 TNS2 TNS3 TNXB TOB2 TPCN1 TPK1 TPM3 TPP1 TPRG1 TRAF5 TRAK1 TRARG1 TREM2 TRIM14 TRIM38 TRO TRPM2 TRPM3 TRPM7 TRPS1 TRPV2 TSKU TSPAN15 TSPAN8 TSPAN9 TST TTBK2 TTC27 TTC33 TTC39B TTL TTN TTYH3 TWIST2 TXK TXNDC16 TXNIP TYRO3 TYROBP UBASH3B UBC UCP2 UGP2 UHRF2 ULK4 UNC13C USH2A USP15 USP4 VAMP8 VAV1 VAV3 VEGFA VMP1 VOPP1 VPS13B VPS13C VPS54 VPS8 VRK2 VSIG4 VTI1A VWF WASHC4 WDFY2 WDFY3 WDFY4 WDPCP WDR26 WDR44 WDR49 WDR7 WDR70 WDR91 WFS1 WIPF1 WWOX WWP1 XIRP2 XPR1 XRCC4 XRN2 YAP1 ZBTB16 ZBTB20 ZBTB4 ZCCHC2 ZEB1 ZEB2 ZFAND3 ZFHX3 ZFYVE16 ZFYVE26 ZNF117 ZNF124 ZNF143 ZNF33A ZNF385D ZNF407 ZNF573 ZNF577 ZNF609 ZNF644 ZNF710 ZNF714 ZNF804A ZNF804B ZNF846 ZNRF2 ZPLD1 ZRANB3 ZSWIM6 ZYX
Column: ACEL-23-e14287-s001.xlsx-Sup_Table_2-Unnamed_35

Paper: PMC11561672 (part 2 of 4)
